Paper: PMC11899878
Source: Rummagene, which extracts columns of genes from supplementary tables. Genes are given as human symbols even where the study used another organism, and not in the table's order.

Column: ijms-26-02270.nxml-Table_2-Gene
Genes (36): PAH, HTT, WDR45, ATXN3, CEP290, GAA, LRRK2, PCCA, SCN1A, G6PC1, COL7A1, GLA, GNPTAB, CFTR, FKTN, NPC1, DYSF, FMR1, NF2, MMUT, NOTCH3, COL6A1, ATM, PKHD1, PRPF31, SGCG, MFSD8, FECH, DMPK, COL4A5, LMNA, CLRN1, ABCB11, ABCA4, CACNA1C, PRKN

Column: ijms-26-02270.nxml-Table_3-Gene
Genes (14): AR, IL7R, TGFBR1, TEAD1, ENG, MSTN, ITGA4, INSR, RBM3, CD44, MS4A2, EGFR, BRCA1, ERG
